Paper: PMC11305307
Source: Rummagene, which extracts columns of genes from supplementary tables. Genes are given as human symbols even where the study used another organism, and not in the table's order.

Column: mmc1.xlsx-Sheet1-Gene_symbol
Genes (408): A2M ABCA8 ABI3BP ACTA2 ACTG1 ACTN1 ADAMTS1 ADD3 ADH1B ADH5 ADIRF AEBP1 AHNAK AK3 AKAP12 ANO6 ANTXR1 ANXA6 AOPEP AP2M1 AP3S1 APOD APP ARF4 ARID5B ARL2 ATF4 ATRAID BAG3 BCAP29 BGN BNIP3L BRK1 BSG BZW1 C11orf58 C11orf96 C12orf57 C1R C1S C7 CALCOCO2 CALD1 CALU CAMLG CAV1 CAV2 CAVIN1 CAVIN3 CCDC107 CCDC80 CCDC85B CCL2 CCN5 CCNI CD151 CD248 CD63 CD99 CDK4 CDKN1A CEBPD CFD CHRDL1 CLDND1 CLEC11A CLIC4 CLTB CNBP CNN2 CNN3 COL14A1 COL18A1 COL1A1 COL1A2 COL3A1 COL4A1 COL4A2 COL5A1 COL5A2 COL6A1 COL6A2 COL6A3 COPS2 COPS6 COX7A1 CPE CPQ CRIP2 CRISPLD2 CRTAP CRYAB CSRP1 CTSF CTSK CTSL CXCL12 CYB5R3 CYBRD1 DCN DCTN2 DDAH2 DDX24 DEGS1 DKK3 DPYSL2 DST DUT EEA1 EEF2 EFEMP2 EGR1 EHD2 EID1 EIF1AX EIF1B EIF3E EIF3I EIF4A2 EIF5A ELN ELOC EMD EMP1 ESD FBLN1 FBLN2 FBLN5 FBN1 FERMT2 FGF7 FGFR1 FHL1 FHL2 FILIP1L FKBP10 FMO2 FSTL1 FUNDC2 FUS FXYD1 G3BP1 GABARAPL2 GADD45B GAS6 GEM GFPT2 GINM1 GLG1 GPX3 GSN GSTM3 GUK1 HCFC1R1 HEBP1 HNRNPA0 HNRNPAB HNRNPDL HNRNPH3 HP1BP3 HSP90AB1 HSPB6 ID3 IFI16 IFITM1 IFITM2 IFITM3 IGF1 IGFBP4 IGFBP6 IGFBP7 IL1R1 IL6ST ILK IMPDH2 ISLR ITGB1 ITM2C KDELR1 KDELR2 KLF9 LAMA2 LAMA4 LAMB1 LAMB2 LAMC1 LAPTM4A LBH LEPROT LHFPL6 LIMA1 LMCD1 LMNA LMO4 LPP LRP12 LTBP1 LTBP4 LUC7L3 LUM MACF1 MAP1B MAP4 MAT2A MBNL2 MEDAG MFAP2 MFAP4 MFGE8 MGP MLF2 MMADHC MMP14 MMP2 MMP23B MORF4L1 MPG MRC2 MRFAP1 MRPS6 MT1A MT1E MT1M MT1X MT2A MTCH1 MXRA8 MYC MYL6 MYL9 MYLK NAP1L1 NBL1 NENF NEXN NFIB NID1 NME3 NME4 NNMT NOP58 NPM1 NR4A1 NUCKS1 NUCLEOLIN OAT OGN OLFML3 OST4 OSTC P4HB PA2G4 PALLD PAM PARK7 PBX1 PCBP2 PCNP PCOLCE PDCD5 PDGFRB PDIA3 PDK4 PDLIM3 PDLIM5 PDLIM7 PEA15 PFDN2 PHLDA1 PIGT PIK3R1 PLAC9 PLPP1 PLPP3 PLS3 PLSCR4 PLTP PMP22 PNRC2 PODN POLR3G PPIB PPIC PPP1CB PPP1R12A PPP1R14A PPP2R1A PRELP PRMT1 PRNP PRRX1 PRSS23 PSMC3 PSMC5 PTGDS PTMS QSOX1 RAB2A RAB34 RABAC1 RAN RARRES1 RARRES2 RBMS1 RCN1 RHEB RHOB RHOC RPL10A RPL13A RPL17 RPL23A RPL3 RPL35A RPL5 RPL7 RPLP0 RPS27L RPS5 RRBP1 RSL1D1 RSL24D1 RTL8C RTN4 RWDD1 S100A16 SBDS SCARB2 SDC2 SDF4 SEC31A SEC62 SEC63 SELENOM SELENOS SEPTIN11 SEPTIN7 SERBP1 SERINC1 SERPINE1 SERPING1 SERPINH1 SERTAD1 SFRP2 SGCE SLC25A3 SLC38A2 SLIT3 SMIM3 SOCS3 SOD3 SPARC SPARCL1 SPON1 SPON2 SPRY1 SPTBN1 SRPX SRSF11 SRSF2 SSPN SSR2 STAT3 STRAP SUMO2 TACC1 TAGLN TCEAL4 TCEAL9 TCF21 TCF4 TFG TFPI TGFB1I1 TGM2 THBS2 THY1 TIMP3 TM2D1 TMED2 TMEM14C TMEM165 TMEM176A TMEM176B TMEM230 TNFRSF12A TNFRSF1A TNXB TOMM7 TPM1 TPM2 TPM4 TSPAN4 TTC31 TUBB1 TUBB6 UAP1 UBA2 UBC UBE2B UGP2 VAMP5 VASN VCL YWHAG YWHAQ ZBTB38 ZFP36

Column: mmc3.xlsx-Sheet1-Gene_Symbol
Genes (102): AANAT ACKR3 ACKR5 ANGPTL4 AOC3 AQP4 ARAP3 B3GNT8 BICC1 C8B CAMP CAVIN4 CCL2 CCL7 CCR3 CD40LG CD86 CFAP144 CH25H CLXN COL22A1 CPA3 CST6 CXCL14 CYP1B1 CYP3A5 CYP3A7 CYTL1 DACH1 DEFA3 DLX4 DMD DNAI2 EHD2 EMP1 ENPP3 F13A1 FABP3 FFAR3 FNDC5 GABRE GBP7 GFRA2 GPR179 HBD HS3ST2 HTRA1 IGF1 IL1R2 IRAG1 ITGB3 ITIH5 KCNAB1 LEF1 LRRC2 MATK MERTK MMP10 MMP7 MVB12B NALCN NRAP NT5DC2 OLIG1 OR13H1 PGA3 PID1 PLA2G7 PPBP PROM2 PRRT4 PTGER3 RAB3IL1 RGL1 RNASE1 RNASE2 RPA4 RSPH1 S100A12 SDS SELENOP SFTPB SFTPC SLC28A3 SOD3 SPINK1 SPP1 SPRY2 STAB1 TCEA3 TCF7L1 TIMP3 TLCD4 TM4SF1 TMEM200A TPSAB1 TPSD1 TPST1 TUBB3 VSNL1 VSTM1 WNT2B

Column: mmc4.xlsx-Sheet1-Genes_From_Magenta_Module
Genes (170): ADGRE3 ADGRF1 ADGRF5 AGBL2 AGR2 AHNAK2 ALDH1A3 AREG ATP2C2 BAIAP2L1 BNIPL C1orf116 C4BPA C9orf152 CALHM3 CAV1 CCL13 CCN1 CCNO CDC50B CDH1 CDH3 CEACAM6 CEACAM7 CFAP144 CFAP276 CFAP45 CFAP52 CFAP70 CFAP77 CGN CGNL1 CHP2 CIMIP1 CKB CLDN18 CLDN3 CLDN4 CLIC6 CLXN CNKSR1 CRCT1 CRIP2 CTSE CTSW CTTN CXCL14 CXCL17 CYP2F1 CYP4B1 CYTL1 DLEC1 DMBT1 DNAH2 DNAI1 DNAI2 DPYSL3 DRC11 DSP DUOX1 DYNLRB2 ECRG4 EFEMP1 EFHB EHF ELF3 EMP1 EMP2 EPB41L4B EPCAM EXPH5 FNBP1L FOXA2 FOXJ1 FSTL1 FXYD3 GALNT18 GAREM1 GFRA2 GKN2 GPRC5A GSTA5 HID1 HSPG2 ICOS ID1 INHBB KCNK1 KLK11 KRT19 LAMA3 LCN2 LIMCH1 LRRC10B LY6D MAL2 MALL MET MISP MMP1 MMP10 MMP2 MMP24 MORN5 MSMB MUC1 MUC21 NKX2-1 PDLIM3 PIGR PIP PKP3 PLA2G10 PLPPR4 PON3 PPP1R14C PRSS23 PTPRF PTPRU RAB17 RAI14 RHPN2 RIBC2 RNASE1 RRAD RSPH1 RSPH14 S100A14 SACK1E SCEL SCG5 SCGB1A1 SELENBP1 SERPINB4 SFN SFTA2 SFTPA1 SFTPB SFTPC SFTPD SH3D19 SLC34A2 SLC44A4 SLC7A2 SLPI SNTN SOD3 SPMIP6 ST6GALNAC1 STOX1 SUSD2 TACC2 TACSTD2 TANC1 TEKT2 TFF3 TLCD3A TM4SF1 TMC5 TMEM190 TMEM98 TRIM7 TSPAN1 TSPAN8 TTR VSIG1 VSIG2 WFDC2 WIF1 YAP1

Column: mmc5.xlsx-Sheet1-Fibroblast-related_Gene
Genes (14): CFAP144 CLXN CXCL14 CYTL1 DNAI2 EMP1 GFRA2 MMP10 RNASE1 RSPH1 SFTPB SFTPC SOD3 TM4SF1
